Paper: PMC5777181
Source: Rummagene, which extracts columns of genes from supplementary tables. Genes are given as human symbols even where the study used another organism, and not in the table's order.

Column: v1.xml-Table_1-a_genes_implicated_in_quantity_smoked_in_a_sample_of_38181_ever_regular_smokers
Genes (16): ADAMTS7, APBB2, CDC27, CHRNA3, CHRNA5, CHRNB4, HLA-DPA1, HLA-DPB1, HYKK, IPO9, IREB2, MORF4L1, PSMA4, SEMA6D, SHISA4, SLC25A21
